Paper: PMC9127508 (part 1 of 2)
Gene lists read by software from the paper's tables and supplementary files (Rummagene). Names were converted to human gene symbols, whatever the organism studied; row order is not kept.

Column: Table10.XLSX-Bailey_et_al-Supplementary_Table_10_List_of_driver_and_neutral_genes_The_four_lists_of_driver_genes_used_for_the_four_labelling_strategies_and_neutral_genes
Caption: Click here for additional data file
Genes (298): ABL1, ACVR1, ACVR1B, ACVR2A, AJUBA, AKT1, ALB, ALK, AMER1, APC, APOB, AR, ARAF, ARHGAP35, ARID1A, ARID2, ARID5B, ASXL1, ASXL2, ATF7IP, ATM, ATR, ATRX, ATXN3, AXIN1, AXIN2, B2M, BAP1, BCL2, BCL2L11, BCOR, BRAF, BRCA1, BRCA2, BRD7, BTG2, CACNA1A, CARD11, CASP8, CBFB, CCND1, CD70, CD79B, CDH1, CDK12, CDK4, CDKN1A, CDKN1B, CDKN2A, CDKN2C, CEBPA, CHD3, CHD4, CHD8, CHEK2, CIC, CNBD1, CNOT9, COL5A1, CREB3L3, CREBBP, CSDE1, CTCF, CTNNB1, CTNND1, CUL1, CUL3, CYLD, CYSLTR2, DACH1, DAZAP1, DDX3X, DHX9, DIAPH2, DICER1, DMD, DNMT3A, EEF1A1, EEF2, EGFR, EGR3, EIF1AX, ELF3, ELOC, EP300, EPAS1, EPHA2, EPHA3, ERBB2, ERBB3, ERBB4, ERCC2, ESR1, EZH2, FAT1, FBXW7, FGFR1, FGFR2, FGFR3, FLNA, FLT3, FOXA1, FOXA2, FOXQ1, FUBP1, GABRA6, GATA3, GNA11, GNA13, GNAQ, GNAS, GPS2, GRIN2D, GTF2I, H1-2, H1-4, H3-3A, H3-5, HGF, HLA-A, HLA-B, HRAS, HUWE1, IDH1, IDH2, IL6ST, IL7R, INPPL1, IRF2, IRF6, JAK1, JAK2, JAK3, KANSL1, KDM5C, KDM6A, KEAP1, KEL, KIF1A, KIT, KLF5, KMT2A, KMT2B, KMT2C, KMT2D, KRAS, KRT222, LATS1, LATS2, LEMD2, LZTR1, MACF1, MAP2K1, MAP2K4, MAP3K1, MAP3K4, MAPK1, MAX, MECOM, MED12, MEN1, MET, MGA, MGMT, MLH1, MSH2, MSH3, MSH6, MTOR, MUC6, MYC, MYCN, MYD88, MYH9, NCOR1, NF1, NF2, NFE2L2, NIPBL, NOTCH1, NOTCH2, NPM1, NRAS, NSD1, NSD2, NUP133, NUP93, PAX5, PBRM1, PCBP1, PDGFRA, PDS5B, PGR, PHF6, PIK3CA, PIK3CB, PIK3CG, PIK3R1, PIK3R2, PIM1, PLCB4, PLCG1, PLXNB2, PMS1, PMS2, POLE, POLQ, POLRMT, PPM1D, PPP2R1A, PPP6C, PRKAR1A, PSIP1, PTCH1, PTEN, PTMA, PTPDC1, PTPN11, PTPRC, PTPRD, RAC1, RAD21, RAF1, RARA, RASA1, RB1, RBM10, RET, RFC1, RHEB, RHOA, RHOB, RIT1, RNF111, RNF43, RPL22, RPL5, RPS6KA3, RRAS2, RUNX1, RXRA, SCAF4, SETBP1, SETD2, SF1, SF3B1, SIN3A, SMAD2, SMAD4, SMARCA1, SMARCA4, SMARCB1, SMC1A, SMC3, SOS1, SOX17, SOX9, SPOP, SPTA1, SPTAN1, SRSF2, STAG2, STK11, TAF1, TBL1XR1, TBX3, TCF12, TCF7L2, TENT5D, TET2, TGFBR2, TGIF1, THRAP3, TLR4, TMSB4X, TNFAIP3, TP53, TRAF3, TSC1, TSC2, TXNIP, U2AF1, UNCX, USP9X, VHL, WT1, XPO1, ZBTB20, ZBTB7B, ZC3H12A, ZCCHC12, ZFHX3, ZFP36L1, ZFP36L2, ZMYM2, ZMYM3, ZNF133, ZNF750

Column: Table10.XLSX-CGC-Gene_Symbol
Caption: Click here for additional data file
Genes (719): A1CF, ABI1, ABL1, ABL2, ACKR3, ACSL3, ACSL6, ACVR1, ACVR2A, AFDN, AFF1, AFF3, AFF4, AKAP9, AKT1, AKT2, AKT3, ALDH2, ALK, AMER1, ANK1, APC, APOBEC3B, AR, ARAF, ARHGAP26, ARHGAP5, ARHGEF10, ARHGEF10L, ARHGEF12, ARID1A, ARID1B, ARID2, ARNT, ASPSCR1, ASXL1, ASXL2, ATF1, ATIC, ATM, ATP1A1, ATP2B3, ATR, ATRX, AXIN1, AXIN2, B2M, BAP1, BARD1, BAX, BAZ1A, BCL10, BCL11A, BCL11B, BCL2, BCL2L12, BCL3, BCL6, BCL7A, BCL9, BCL9L, BCLAF1, BCOR, BCORL1, BCR, BIRC3, BIRC6, BLM, BMP5, BMPR1A, BRAF, BRCA1, BRCA2, BRD3, BRD4, BRIP1, BTG1, BTK, BUB1B, CACNA1D, CALR, CAMTA1, CANT1, CARD11, CARS1, CASP3, CASP8, CASP9, CBFA2T3, CBFB, CBL, CBLB, CBLC, CCDC6, CCNB1IP1, CCNC, CCND1, CCND2, CCND3, CCNE1, CCR4, CCR7, CD209, CD274, CD28, CD74, CD79A, CD79B, CDC73, CDH1, CDH10, CDH11, CDH17, CDK12, CDK4, CDK6, CDKN1A, CDKN1B, CDKN2A, CDKN2C, CDX2, CEBPA, CEP43, CEP89, CHCHD7, CHD2, CHD4, CHEK2, CHIC2, CHST11, CIC, CIITA, CLIP1, CLP1, CLTC, CLTCL1, CNBD1, CNBP, CNOT3, CNTNAP2, CNTRL, COL1A1, COL2A1, COL3A1, COX6C, CPEB3, CREB1, CREB3L1, CREB3L2, CREBBP, CRLF2, CRNKL1, CRTC1, CRTC3, CSF1R, CSF3R, CSMD3, CTCF, CTNNA2, CTNNB1, CTNND1, CTNND2, CUL3, CUX1, CXCR4, CYLD, CYP2C8, CYSLTR2, DAXX, DCAF12L2, DCC, DCTN1, DDB2, DDIT3, DDR2, DDX10, DDX3X, DDX5, DDX6, DEK, DGCR8, DICER1, DNAJB1, DNM2, DNMT3A, DROSHA, EBF1, ECT2L, EED, EGFR, EIF1AX, EIF3E, EIF4A2, ELF3, ELF4, ELK4, ELL, ELN, EML4, EP300, EPAS1, EPHA3, EPHA7, EPS15, ERBB2, ERBB3, ERBB4, ERC1, ERCC2, ERCC3, ERCC4, ERCC5, ERG, ESR1, ETNK1, ETV1, ETV4, ETV5, ETV6, EWSR1, EXT1, EXT2, EZH2, EZR, FAM131B, FAM135B, FAM47C, FANCA, FANCC, FANCD2, FANCE, FANCF, FANCG, FAS, FAT1, FAT3, FAT4, FBLN2, FBXO11, FBXW7, FCGR2B, FCRL4, FEN1, FES, FEV, FGFR1, FGFR2, FGFR3, FGFR4, FH, FHIT, FIP1L1, FKBP9, FLCN, FLI1, FLNA, FLT3, FLT4, FNBP1, FOXA1, FOXL2, FOXO1, FOXO3, FOXO4, FOXP1, FOXR1, FSTL3, FUBP1, FUS, GAS7, GATA1, GATA2, GATA3, GLI1, GMPS, GNA11, GNAQ, GNAS, GOLGA5, GOPC, GPC3, GPC5, GPHN, GRIN2A, GRM3, H3-3A, H3-3B, H3C2, H4C9, HERPUD1, HEY1, HIF1A, HIP1, HLA-A, HLF, HMGA1, HMGA2, HNF1A, HNRNPA2B1, HOOK3, HOXA11, HOXA13, HOXA9, HOXC11, HOXC13, HOXD11, HOXD13, HRAS, HSP90AA1, HSP90AB1, ID3, IDH1, IDH2, IGF2BP2, IGH, IGK, IGL, IKBKB, IKZF1, IL2, IL21R, IL6ST, IL7R, IRF4, IRS4, ISX, ITGAV, ITK, JAK1, JAK2, JAK3, JAZF1, JUN, KAT6A, KAT6B, KAT7, KCNJ5, KDM5A, KDM5C, KDM6A, KDR, KDSR, KEAP1, KIAA1549, KIF5B, KIT, KLF4, KLF6, KLK2, KMT2A, KMT2C, KMT2D, KNL1, KNSTRN, KRAS, KTN1, LARP4B, LASP1, LATS1, LATS2, LCK, LCP1, LEF1, LEPROTL1, LHFPL6, LIFR, LMNA, LMO1, LMO2, LPP, LRIG3, LRP1B, LSM14A, LYL1, LZTR1, MACC1, MAF, MAFB, MALT1, MAML2, MAP2K1, MAP2K2, MAP2K4, MAP3K1, MAP3K13, MAPK1, MAX, MB21D2, MDM2, MDM4, MECOM, MED12, MEN1, MET, MGMT, MITF, MLF1, MLH1, MLLT1, MLLT10, MLLT11, MLLT3, MLLT6, MN1, MNX1, MPL, MRTFA, MSH2, MSH6, MSI2, MSN, MTCP1, MTOR, MUC1, MUC16, MUC4, MUTYH, MYB, MYC, MYCL, MYCN, MYD88, MYH11, MYH9, MYO5A, MYOD1, N4BP2, NAB2, NACA, NBEA, NBN, NCKIPSD, NCOA1, NCOA2, NCOA4, NCOR1, NCOR2, NDRG1, NF1, NF2, NFATC2, NFE2L2, NFIB, NFKB2, NFKBIE, NIN, NKX2-1, NONO, NOTCH1, NOTCH2, NPM1, NR4A3, NRAS, NRG1, NSD1, NSD2, NSD3, NT5C2, NTHL1, NTRK1, NTRK3, NUMA1, NUP214, NUP98, NUTM1, NUTM2B, NUTM2D, OLIG2, OMD, P2RY8, PABPC1, PAFAH1B2, PALB2, PATZ1, PAX3, PAX5, PAX7, PAX8, PBRM1, PBX1, PCBP1, PCM1, PDCD1LG2, PDE4DIP, PDGFB, PDGFRA, PDGFRB, PER1, PHF6, PHOX2B, PICALM, PIERCE2, PIK3CA, PIK3CB, PIK3R1, PIM1, PLAG1, PLCG1, PML, PMS1, PMS2, POLD1, POLE, POLG, POLQ, POT1, POU2AF1, POU5F1, PPARG, PPFIBP1, PPM1D, PPP2R1A, PPP6C, PRCC, PRDM1, PRDM16, PRDM2, PREX2, PRF1, PRKACA, PRKAR1A, PRKCB, PRPF40B, PRRX1, PSIP1, PTCH1, PTEN, PTK6, PTPN11, PTPN13, PTPN6, PTPRB, PTPRC, PTPRD, PTPRK, PTPRT, PWWP2A, QKI, RABEP1, RAC1, RAD17, RAD21, RAD51B, RAF1, RALGDS, RANBP2, RAP1GDS1, RARA, RB1, RBM10, RBM15, RECQL4, REL, RET, RFWD3, RGPD3, RGS7, RHOA, RHOH, RMI2, RNF213, RNF43, ROBO2, ROS1, RPL10, RPL22, RPL5, RPN1, RSPO2, RSPO3, RUNX1, RUNX1T1, S100A7, SALL4, SBDS, SDC4, SDHA, SDHAF2, SDHB, SDHC, SDHD, SEPTIN5, SEPTIN6, SEPTIN9, SET, SETBP1, SETD1B, SETD2, SETDB1, SF3B1, SFPQ, SFRP4, SGK1, SH2B3, SH3GL1, SHTN1, SIRPA, SIX1, SIX2, SKI, SLC34A2, SLC45A3, SMAD2, SMAD3, SMAD4, SMARCA4, SMARCB1, SMARCD1, SMARCE1, SMC1A, SMO, SND1, SNX29, SOCS1, SOX2, SOX21, SPECC1, SPEN, SPOP, SRC, SRGAP3, SRSF2, SRSF3, SS18, SS18L1, SSX1, SSX2, SSX4, STAG1, STAG2, STAT3, STAT5B, STAT6, STIL, STK11, STRN, SUFU, SUZ12, SYK, TAF15, TAL1, TAL2, TBL1XR1, TBX3, TCEA1, TCF12, TCF3, TCF7L2, TCL1A, TEC, TENT5C, TERT, TET1, TET2, TFE3, TFEB, TFG, TFPT, TFRC, TGFBR2, THRAP3, TLX1, TLX3, TMEM127, TMPRSS2, TNC, TNFAIP3, TNFRSF14, TNFRSF17, TOP1, TP53, TP63, TPM3, TPM4, TPR, TRA, TRAF7, TRB, TRD, TRIM24, TRIM27, TRIM33, TRIP11, TRRAP, TSC1, TSC2, TSHR, U2AF1, UBR5, USP44, USP6, USP8, VAV1, VHL, VTI1A, WAS, WDCP, WIF1, WNK2, WRN, WT1, WWTR1, XPA, XPC, XPO1, YWHAE, ZBTB16, ZCCHC8, ZEB1, ZFHX3, ZMYM2, ZMYM3, ZNF331, ZNF384, ZNF429, ZNF479, ZNF521, ZNRF3, ZRSR2

Column: Table10.XLSX-CIViC-gene
Caption: Click here for additional data file
Genes (155): ABCB1, ABL1, ACVR1, AKT1, ALDH1A2, ALK, AR, AREG, ARID1A, ASXL1, ATM, ATR, ATRX, AURKA, AXL, BAP1, BCL2, BCL2L11, BIRC5, BRAF, BRCA1, BRCA2, BRD4, BTK, CALR, CBFB, CCND1, CCND2, CCNE1, CD274, CDK4, CDK6, CDKN2A, CDKN2B, CDX2, CEBPA, CHEK2, CRLF2, CSF3R, CTNNB1, CYP2D6, DDIT3, DICER1, DNMT1, DNMT3A, DPYD, EGFR, EPAS1, EPCAM, ERBB2, ERBB3, ERCC1, ERCC2, EREG, ERG, ESR1, EWSR1, EZH2, FBXW7, FCGR2A, FCGR2B, FCGR3A, FGFR1, FGFR2, FGFR3, FLI1, FLT3, FOXL2, FOXO1, FOXP3, GAS6, GNA11, GNAQ, GNAS, GSTP1, H3-3A, H3-3B, HIF1A, HOXB13, HSPA5, IDH1, IDH2, IKZF1, JAK2, KIT, KLLN, KMT2A, KRAS, LRP1B, MAP2K7, MDM2, MET, MGMT, MKI67, MMP2, MTHFR, MTOR, MYB, MYCN, MYD88, MYOD1, NCOA2, NF1, NOTCH1, NPM1, NRAS, NRG1, NT5C2, NTRK1, NTRK3, PALB2, PAX8, PBRM1, PDCD4, PDGFRA, PDGFRB, PGR, PIK3CA, PLCG2, PML, PRDM1, PRKACA, PRPS1, PTCH1, PTEN, REL, RET, ROS1, RRM1, RUNX1, SF3B1, SGK1, SIRT1, SMAD4, SMARCA4, SMARCB1, SMO, SRSF2, SSX1, SSX2, STAG2, STAT3, STK11, TERT, TET2, TOP1, TP53, TSC1, TYMS, U2AF1, UGT1A1, VHL, WT1, WWTR1, XRCC1

Column: Table10.XLSX-Martelotto_et_al-Gene
Caption: Click here for additional data file
Genes (15): BRAF, BRCA1, BRCA2, DICER1, EGFR, ERBB2, ESR1, IDH1, IDH2, KIT, KRAS, MYOD1, PIK3CA, SF3B1, TP53

Column: Table10.XLSX-Neutral_genes-Neutral
Caption: Click here for additional data file
Genes (486): ABCA1, ABCA12, ABCB1, ABCC9, ABCD2, ABCG2, ABLIM3, ABTB3, ACACA, ACAN, ACSM5, ACTN2, ADAM19, ADAM23, ADAMTS12, ADAMTS16, ADAMTS18, ADAMTS20, ADAMTS8, ADAMTSL1, ADAMTSL3, ADCY1, ADCY2, ADCY5, ADGRA3, ADGRB3, ADGRL2, ADGRL3, AKAP6, AMPH, ANK1, ANKRD11, ANKS1B, ANO3, ANTXR1, AOC3, ARAP2, ARAP3, ARFGEF1, ARHGAP5, ARMC3, ASH1L, ASTN2, ASXL3, ATP11C, ATP1A2, ATP8A2, ATP8B4, ATXN1, AUTS2, BCHE, BCL11A, BCL11B, BCL9, BCLAF1, BICC1, BIRC6, BLTP1, BLTP3A, BLTP3B, BMPER, BNC2, BRINP1, BRINP3, BRWD3, BTK, BTRC, C1S, CACHD1, CACNA2D1, CACNA2D3, CACNB2, CADPS, CADPS2, CALCR, CAMTA1, CAPN6, CARD8, CASZ1, CCDC39, CDC27, CDC73, CDH11, CDH12, CDH2, CDH8, CEP170, CHD7, CHL1, CHRM3, CLCA2, CLIP1, CLSTN2, CNTN1, CNTN3, CNTNAP2, CNTNAP3B, COL12A1, COL14A1, COL1A2, COL21A1, COL25A1, COL4A5, COLGALT2, CPED1, CPNE4, CPS1, CPXM2, CR2, CRACD, CSMD1, CSMD2, CTCFL, CTNNA2, CTNND2, CUBN, CYP26B1, DCC, DCLK1, DDR2, DGKI, DISP3, DLG2, DLGAP3, DNAH11, DNAH3, DNAH5, DNAH7, DNAH8, DOCK2, DOCK4, DPP10, DPP6, DPYS, DSCAML1, DTNA, DTX1, DYNC1I1, DYNC2H1, DYSF, DZIP3, EBF1, EBF3, EGFLAM, ELAPOR2, ELMO1, EP400, EPHA5, EPHA6, EPHA7, EPHB1, ESRRG, EXOC2, EXOC4, EYA1, EYA4, F13A1, FANCD2, FAT2, FBN2, FBXL7, FGGY, FHOD3, FIGN, FLG, FLNC, FLT1, FMN2, FMO1, FOLH1, FOXC2, FOXP2, FOXQ1, FREM2, FYB1, FZD10, FZD8, GALNT17, GLCCI1, GLDC, GLG1, GLI1, GLI2, GLI3, GPC6, GPR158, GPRASP2, GRIA3, GRID1, GRIK2, GRIK3, GRIK4, GRIK5, GRIN2A, GRIN3A, GRM5, GRM6, GRM8, GUCY1A2, HAS2, HCN1, HDX, HECTD2, HECTD4, HERC2, HHIPL2, HMCN1, HNF1A, HRNR, HSPA1L, HSPA6, IGSF9B, IKZF1, IL32, IL7R, INPP4B, INPP5D, INTS6L, IQGAP2, ITGA10, ITGA4, ITGA8, ITGAV, ITIH5, ITPR2, ITSN1, KCND2, KCNG1, KCNH4, KCNT2, KIF21B, KIF4B, KIF5A, KIRREL1, KLHL4, KLHL5, LAMA2, LAMA4, LAMB1, LGI2, LGR5, LINGO1, LRFN5, LRP12, LRP2, LRP4, LRP6, LRRC4B, LRRIQ1, MADD, MAGI2, MAP1B, MARK1, MED12L, MEF2A, MEGF10, MGAM, MGAT3, MGAT5B, MLH1, MLLT10, MME, MMP16, MMP2, MUC16, MUC6, MXRA5, MYB, MYCBP2, MYH3, MYO3B, MYOM2, NAALAD2, NALCN, NBAS, NBEA, NCAM1, NCAM2, NCKAP5, NCOR2, NEB, NELL2, NEXMIF, NLGN1, NLRP3, NOTCH2, NOVA1, NPAS3, NPR3, NR4A2, NRCAM, NRG3, NRK, NRXN1, NRXN3, NTNG1, NTRK2, NYAP2, OCA2, OGDHL, OGT, OPHN1, OTOF, OTOGL, OTUD7A, OVGP1, PABPC3, PAIP1, PAK3, PAMR1, PAPPA, PARD3B, PCDH10, PCDH11X, PCDH17, PCDH18, PCDH19, PCDH7, PCDH9, PCDHB16, PCDHB8, PCDHGA2, PCDHGA3, PCDHGA6, PCLO, PCMTD1, PCNX1, PCSK2, PCSK5, PDE10A, PDE11A, PDE1A, PDE1C, PDE3A, PDZD2, PDZRN4, PEG3, PHACTR4, PHEX, PIAS3, PIK3C2B, PKHD1L1, PLA2G4A, PLCB1, PLCB4, PLEC, PLEKHA7, PLXNA4, PODXL, POLR3B, POSTN, POT1, POTEE, POTEF, PPARGC1A, PPFIA2, PPP1R10, PPP1R16B, PPP1R9A, PPP3CA, PREX1, PREX2, PRKD1, PRKG1, PROS1, PROX1, PTCHD4, PTPRB, PTPRC, PTPRZ1, PXDN, RAG1, RALGAPB, RALY, RANBP6, RARG, RASAL2, RGPD3, RGPD4, RIMBP2, RIMS1, RIMS2, ROBO1, ROBO2, ROR2, RUNX1T1, RYR2, RYR3, SACK1B, SACS, SALL2, SATB2, SCN1A, SCN2A, SCN5A, SCN9A, SEC24C, SEMA3A, SEMA3D, SEMA5A, SEMA6A, SEMA6D, SFMBT2, SIPA1L1, SIRPA, SKIDA1, SLC12A5, SLC26A7, SLC44A5, SLC4A10, SLC4A4, SLC8A1, SLC8A3, SLC9A2, SLCO5A1, SLIT3, SLITRK6, SPEF2, SPEG, SPEN, SPTA1, SRCAP, SRGAP3, SSH2, ST18, ST6GAL2, SULF1, SUPT16H, SVEP1, SYNE1, TAF1L, TAF3, TARS1, TARS2, TBC1D22A, TBX5, TCF20, TCF4, TECTA, TENM1, TENT5A, TG, THBS2, THOC2, THSD7A, THSD7B, TMEM132B, TMTC2, TOX2, TP63, TRIO, TRPA1, TRPC4, TRPC6, TRPM8, TRPS1, TRRAP, TXNIP, UBC, UBE3A, UNC45B, USH2A, VANGL2, VAV3, VPS13D, VPS52, WAC, WDFY3, WDR70, WHR1, WSCD2, ZBTB20, ZC3H12B, ZEB2, ZFHX4, ZFPM2, ZNF148, ZNF292, ZNF423, ZNF521, ZNF536, ZNF626, ZNF706, ZNF800, ZNF831, ZNF91

Column: Table7.XLSX-SuppTab7_COAD_cTaG2_predictions-Unnamed_1
Caption: Click here for additional data file
Genes (1145): A2M, ABAT, ABL1, ACAA2, ACACA, ACADVL, ACOT8, ACOX1, ACSL5, ACTB, ACTG1, ACTG2, ACTL6A, ACTN1, ACTN4, ACVR2A, ADAM10, ADCY7, ADH1C, AGO1, AGO2, AGO4, AGR2, AGRN, AHCYL2, AHNAK, AIP, AKAP5, AKT1, AKT2, AKT3, ALDH2, ALDOB, AMER1, ANXA1, ANXA11, ANXA2, AOC1, AP2A1, AP2M1, AP3S1, AP4B1, AP4E1, APBB1IP, APC, APLP2, APP, AQP8, ARAF, AREL1, ARF3, ARF6, ARHGAP4, ARHGEF1, ARID1A, ARRB1, ARRB2, ASAP1, ASH2L, ASS1, ATF2, ATF4, ATF6, ATG14, ATM, ATP1A1, ATP1B1, ATP1B3, ATP5F1A, ATP5F1B, ATP5MC3, ATP8B1, ATXN7L1, AXL, B2M, BAG4, BAX, BBC3, BCAR1, BCL2, BCL2L1, BCL2L11, BDKRB2, BGN, BIRC2, BIRC3, BIRC5, BMAL1, BMP4, BRAF, BRMS1, BTRC, C3, CA1, CA12, CA4, CABIN1, CABLES1, CACYBP, CALCOCO1, CALM1, CALM2, CALM3, CALML4, CAMK2D, CAMK2G, CANT1, CANX, CAP1, CAPN1, CAPN5, CARM1, CASP3, CASP7, CASP8, CASP8AP2, CASP9, CAST, CAV1, CBFB, CBL, CBX1, CBX5, CBX7, CCAR2, CCL2, CCL20, CCNB1, CCNC, CCND1, CCND3, CCNK, CCR5, CD14, CD151, CD164, CD177, CD2, CD24, CD2AP, CD36, CD38, CD4, CD47, CD63, CD74, CD81, CD9, CDC37, CDC42, CDH1, CDH17, CDHR5, CDK1, CDK13, CDK2, CDK4, CDK6, CDKN1A, CDKN1B, CDKN1C, CDT1, CEACAM1, CEACAM5, CEACAM6, CEACAM7, CEBPA, CEBPB, CES2, CFTR, CHAF1A, CHD1L, CHD4, CHD9, CHEK2, CHP1, CHP2, CHUK, CKB, CKS2, CLCA1, CLCA4, CLDN3, CLDN4, CLDN7, CLIC1, CLSTN1, CNEP1R1, CNN1, COL4A5, COL7A1, COMMD1, COPS2, COPS3, COPS5, COX4I1, COX7C, COXFA4L3, CPSF2, CPT1A, CREB1, CREB3L4, CREBBP, CREM, CRK, CRKL, CRTC1, CSDE1, CSK, CSNK1A1, CSNK1D, CSNK1E, CSNK2A1, CSNK2B, CSRP1, CST3, CTBP1, CTNNA1, CTNNB1, CTNND1, CTSA, CTSB, CTSS, CUL1, CUL4A, CXCL12, CXCL3, CXCL8, CYC1, CYCS, CYTH1, DAP3, DAPK3, DAXX, DAZAP2, DCAF17, DCAF4, DCAF5, DCAF8, DCTN2, DCUN1D5, DDB1, DDIT3, DDR1, DEF6, DENND1A, DERA, DES, DHCR24, DHX15, DHX9, DIABLO, DICER1, DIDO1, DKC1, DLAT, DLG1, DLL1, DMBT1, DNAJB6, DNAJC2, DNAL4, DOK1, DPF2, DSG2, DSP, DSTN, DVL1, DVL3, DYNC1H1, DYRK1A, ECI2, EDN1, EEF1A1, EFTUD2, EGFR, EGLN2, EGR1, EGR3, EHHADH, EIF2A, EIF2S1, EIF2S3, EIF3A, EIF4A2, EIF4EBP2, EIF4G1, EIF5A, ELF3, EMP1, ENTPD5, ENY2, EP300, EPCAM, EPHA1, EPM2A, ERBB2, ERBB3, ERCC6, ERLIN2, ETHE1, ETS1, EXOC5, EXOC7, EXOC8, EXOSC2, EZR, F13A1, FAM120A, FAM3D, FANCI, FAU, FBXW7, FCGBP, FCGR3A, FCGRT, FES, FGF2, FGFR2, FKBP1A, FLNA, FLT4, FNTA, FNTB, FOS, FOXO1, FOXO3, FOXO4, FRAT1, FRK, FTH1, FTL, FXR1, FXYD3, FYN, FZD5, FZD6, FZD8, GAB1, GAB2, GANAB, GCNT3, GGA1, GHITM, GHR, GLUL, GNA11, GNA13, GNAI1, GNAI2, GNAI3, GNAL, GNAO1, GNAQ, GNAS, GNB1, GNB4, GNG2, GNG7, GNL3, GNL3L, GNPAT, GOLGA2, GOLM1, GOSR2, GPA33, GPI, GPRC5A, GPS1, GPX2, GRB2, GRB7, GRN, GSK3B, GTF2A1, GTF2F1, GTF3A, GUCA2A, GYG1, GYG2, GZMA, H1-0, H3-3B, HADHA, HBA2, HCFC1, HDAC1, HDAC2, HDAC3, HDAC6, HDAC9, HDLBP, HEPH, HES1, HFE, HGS, HIF1A, HIF3A, HIP1, HIPK1, HLA-A, HLA-DQA2, HLA-DRA, HLA-DRB1, HMG20B, HMGB1, HMGCL, HMOX2, HNF1A, HNRNPA2B1, HNRNPC, HNRNPD, HRAS, HSD11B2, HSD17B10, HSD17B4, HSF1, HSP90AA1, HSP90AB1, HSPA1A, HSPA1B, HSPA2, HSPA5, HSPA8, HSPA9, HSPB1, HSPH1, HTT, IDE, IDH3G, IFNAR2, IFT57, IGF1R, IGFBP4, IGFBP5, IKBKB, IL2RG, IL3RA, ILK, ING1, ING2, ING5, INPP5F, INSR, IP6K2, IRAK1, IRF1, IRF2, IRF3, IRF4, IRF6, IRF8, IRS1, IRS2, ISG15, ITCH, ITGA1, ITGA6, ITGA8, ITGAE, ITGAV, ITGAX, ITGB1, ITGB3BP, ITGB4, ITLN1, ITM2B, ITM2C, JAK1, JAK2, JCHAIN, JUN, JUNB, JUND, JUP, KALRN, KANSL1, KAT2A, KAT2B, KAT5, KCNQ1, KDELR2, KDM5A, KEAP1, KHDRBS1, KIF1C, KITLG, KLF6, KLHL20, KLHL9, KMT2A, KRAS, KRT18, KRT19, KRT20, KRT8, KSR1, LAMC2, LAMP1, LASP1, LAT2, LEMD2, LGALS3BP, LGALS4, LIMA1, LIMD1, LIMS1, LITAF, LLGL2, LMNA, LMNB2, LNX1, LPIN2, LRP10, LRP5, LSM11, LSP1, LSR, LYN, LYPD8, LYPLA1, MAGI1, MAL2, MAOA, MAP2K1, MAP2K2, MAP2K3, MAP2K6, MAP2K7, MAP3K1, MAP3K5, MAP3K7, MAP3K8, MAPK1, MAPK13, MAPK14, MAPK3, MAPK6, MAPK8, MAPK9, MAPKAPK2, MAX, MCM2, MCM4, MCM5, MCM6, MDH2, MDM2, MECOM, MED1, MED13L, MED14, MED17, MEF2C, MEF2D, MEP1A, MEP1B, MET, MGAT4B, MGLL, MISP, MITF, MLEC, MLST8, MLXIP, MOV10, MRPL11, MRPL27, MS4A12, MT1G, MTOR, MUC12, MUC13, MUC2, MUC20, MUC5B, MVP, MX1, MYC, MYL6B, MYO1D, MYO5A, MYO6, NACA, NAT10, NBN, NCK1, NCK2, NCOA1, NCOA2, NCOA3, NCOA4, NCOA6, NCOR1, NCOR2, NDC80, NDEL1, NEDD4, NEDD8, NEK9, NF1, NFATC2, NFATC3, NFE2L1, NFKB1, NFKBIA, NHSL3, NIBAN2, NOD1, NOP14, NOP53, NOP56, NOS2, NOTCH1, NR1H3, NR3C1, NRAS, NRIP1, NRP1, NSF, NSFL1C, NUCB1, NUMB, NUP153, NUP160, NUP205, NUP210, NUP214, NUP50, NUP62, NUP98, OAZ1, OBSL1, OCRL, OGT, OLFM4, ORC3, OS9, OSTC, OTUD5, P2RY2, PABPC1, PADI2, PAK1, PAK2, PAK4, PALB2, PALLD, PAPSS2, PARD6B, PARM1, PARP1, PARVB, PAWR, PAXIP1, PBRM1, PCBP1, PCCA, PCK1, PCNA, PCYT1A, PDCD6, PDCL, PDGFRB, PDHB, PDIA3, PDLIM1, PDPK1, PEBP1, PEF1, PELP1, PGK1, PHB1, PHF12, PHGR1, PI4KB, PIAS1, PIGR, PIH1D1, PIK3CA, PIK3CB, PIK3R1, PIK3R5, PIN1, PIP4K2C, PIP5K1C, PKMYT1, PKN2, PKNOX1, PLA2G2A, PLA2G6, PLAC8, PLAU, PLCB2, PLCG1, PLRG1, PLS1, PLTP, PLXNB1, PLXNB2, PML, PMPCB, POLD2, POLE, POLI, POLR1B, POLR1D, POLR2A, POLR2E, POP5, POP7, PPARA, PPARG, PPARGC1A, PPARGC1B, PPDPF, PPM1B, PPP1CA, PPP1CB, PPP1CC, PPP1R8, PPP2CA, PPP2CB, PPP2R1A, PPP2R1B, PPP2R2A, PPP2R5A, PPP2R5C, PPP2R5D, PPP3CA, PPP3CB, PPP4R1, PPP5C, PRDX5, PRDX6, PRKAA1, PRKAB1, PRKACA, PRKACB, PRKAG1, PRKAR2A, PRKAR2B, PRKCA, PRKCB, PRKCD, PRKCSH, PRKCZ, PRKDC, PRMT1, PRNP, PRPF19, PRR5, PRSS8, PSAP, PSEN1, PSMA1, PSMA3, PSMA5, PSMA6, PSMA7, PSMB1, PSMB10, PSMB2, PSMB3, PSMB4, PSMB5, PSMB6, PSMB7, PSMB8, PSMB9, PSMC2, PSMC3, PSMC4, PSMC5, PSMC6, PSMD1, PSMD10, PSMD11, PSMD12, PSMD13, PSMD14, PSMD2, PSMD3, PSMD4, PSMD6, PSMD7, PSME3, PSME4, PSMF1, PSMG2, PTBP2, PTEN, PTGDR, PTGES3, PTGS2, PTK2, PTK2B, PTMA, PTPN1, PTPN11, PTPN14, PTPN21, PTPN4, PTPN6, PTTG1IP, PVR, PXN, PYCARD, PYGB, QKI, QSOX1, RAB13, RABEP1, RAC1, RACK1, RAD18, RAD23A, RAD23B, RAD50, RAD51AP1, RAD52, RAF1, RALA, RAN, RANBP2, RANBP3, RANBP9, RAP1A, RAP1B, RAPGEF3, RAPGEF6, RARA, RASA1, RB1, RBBP4, RBBP5, RBBP7, RBM47, RBX1, RCC1, RCOR1, RELA, RETSAT, RGS19, RHOA, RHOG, RIN1, RIPK1, RMI2, RNF169, RNF20, RNF31, RNF8, ROCK1, ROCK2, RPA1, RPL11, RPL23, RPL5, RPN1, RPS11, RPS13, RPS14, RPS15, RPS15A, RPS16, RPS18, RPS19, RPS2, RPS23, RPS24, RPS26, RPS27, RPS27A, RPS28, RPS29, RPS3, RPS3A, RPS4X, RPS5, RPS6, RPS6KB1, RPS7, RPS8, RPS9, RPSA, RPTOR, RRAS, RRBP1, RUNX1, RUVBL1, RUVBL2, RXRA, RYBP, S100A10, S100A6, S100B, SAFB, SAP30L, SAR1A, SCFD1, SDC2, SDC4, SEC13, SEC61B, SELENBP1, SELENOP, SENP1, SENP3, SEPTIN2, SEPTIN9, SERF2, SERINC2, SERPINA1, SF3B2, SFN, SGK1, SH2B1, SH3BGRL3, SH3BP2, SH3KBP1, SHARPIN, SHC1, SHC2, SIAH1, SIK2, SIN3A, SIRT3, SIRT6, SKP1, SLC25A3, SLC26A2, SLC26A3, SLC27A1, SLC27A2, SLC38A9, SLC40A1, SLC44A1, SLC44A4, SLC9A3, SLIT2, SMAD1, SMAD2, SMAD3, SMAD4, SMAD6, SMAD9, SMARCA4, SMARCB1, SMARCC2, SMARCD1, SMARCE1, SMTN, SNAP23, SNRNP200, SNRPB, SNW1, SNX2, SNX4, SOCS3, SOD1, SOD2, SOD3, SORT1, SOS1, SOX9, SP1, SPARC, SPG7, SPINT1, SPINT2, SQSTM1, SRC, SREBF2, SRI, SRRM2, SS18, SSH1, ST14, ST6GALNAC1, STAM, STAMBPL1, STAT1, STAT2, STAT3, STAT5A, STAT5B, STK3, STK4, STUB1, STXBP2, SUDS3, SUGT1, SULT1B1, SUMO1, SUMO2, SUMO3, SUPT5H, SUV39H1, SYK, SYMPK, SYNJ1, SYNJ2, SYNM, SYNPO2, TADA3, TAF3, TAGLN, TAGLN2, TAPBP, TBL1X, TBL1XR1, TBPL1, TCF12, TCF7L2, TEK, TERF1, TEX10, TFDP1, TFPT, TFRC, TGFB1, TGFBI, TGFBR1, TGFBR2, TGIF1, TGOLN2, THBS1, THEM4, TIAM1, TIRAP, TJP1, TLE1, TLE3, TLE5, TLN1, TLR4, TM9SF2, TM9SF3, TMBIM1, TMBIM6, TMED10, TMEM176B, TMEM54, TMEM59, TMPRSS2, TMSB10, TMSB4X, TNFRSF10A, TNFRSF1A, TNFRSF25, TNRC6A, TNRC6B, TOMM40, TP53, TP53RK, TPM1, TPM2, TPM3, TPM4, TPR, TRAF2, TRAF5, TRAP1, TRIAP1, TRIB3, TRIM28, TRIP10, TRRAP, TSC2, TSC22D1, TSPAN1, TSPAN3, TSPAN33, TSPAN8, TST, TTF2, TTI1, TUBA4A, TUBAL3, TUBB4B, TUFM, TYK2, UBA52, UBAP1, UBB, UBC, UBE2A, UBE2D1, UBE2D2, UBE2D3, UBE2E3, UBE2G1, UBE2I, UBE2L6, UBE2N, UBE2V2, UBE3A, UCHL3, UGP2, UGT2B17, ULK2, UQCRC1, UQCRC2, USP1, USP14, USP15, USP46, USP7, VAMP2, VAV2, VCL, VCP, VDAC1, VEGFA, VIL1, VIM, VLDLR, VTA1, WAS, WBP11, WDR33, WDR48, WDR5, WIPF1, WNK4, WRAP53, XIAP, XPA, XPO1, YAP1, YES1, YOD1, YWHAB, YWHAE, YWHAG, YWHAH, YWHAQ, YWHAZ, YY1, ZFP36L2, ZG16, ZNF274, ZNF622, ZSWIM8
